Paper: PMC7362476
Gene lists read by software from the paper's tables and supplementary files (Rummagene). Names were converted to human gene symbols, whatever the organism studied; row order is not kept.

Column: 41065_2020_Article_142.nxml--Gene_symbol
Caption: MCODE, and HLA-DRA was the hub gene with the highest degree of connectivity (Table **3**)  Hub genes with high degree of connectivity in each moduleHLA-DRACDK1CDK20CCNB1MTIF2MRPS7VEGFAEGF
Genes (8): CCNB1, CDK1, CDK20, EGF, HLA-DRA, MRPS7, MTIF2, VEGFA

Column: 41065_2020_142_MOESM7_ESM.xlsx-Sheet1-Supplementary_Table_S7_Characteristics_of_all_nodes_in_the_PPI_network_of_the_PMDEGs
Caption: There were 521 nodes and 2415 interactions among the **7**  Additional file 7 Supplementary Table S7. Characteristics of all nodes in the PPI network of the PMDEGs
Genes (516): A2M, ABCA3, ABCB6, ABCC3, ABLIM1, ABLIM3, ACTA2, ACTN4, ADA2, ADAMTS5, ADGRF5, ADRA1D, ADRB2, AGER, AHCY, AHR, AK2, AK4, AK6, ALCAM, ALDH2, ALOX5, AMY1A, AMY1B, AMY1C, AMY2A, AMY2B, ANG, ANK3, ANOS1, APOC1, APOE, ARAP2, ARTN, ATAD2, ATP11A, ATP2A3, AURKA, AURKAIP1, B3GAT1, BCL3, BCL6, BIRC5, BMP2, BTG2, BUB1, BUB1B, BYSL, C4A, C4B, C4BPA, C5, C7, CABIN1, CACNA2D2, CAV1, CAV2, CAVIN1, CAVIN2, CBX7, CCDC92, CCL18, CCL21, CCN1, CCN2, CCNB1, CCNB2, CCT5, CCT6A, CCT7, CD1C, CD2, CD44, CD52, CD69, CDC20, CDC23, CDC25C, CDCA3, CDH1, CDK1, CDK7, CEACAM1, CEACAM6, CEBPA, CEBPD, CENPF, CEP43, CEP55, CEP76, CERKL, CFD, CHCHD3, CHEK1, CHRNA5, CITED2, CKS2, CLDN18, CLDN4, CLDN5, CLDN7, CLEC3B, CLU, CNPY2, CNTN6, COA4, COBL, COL11A2, COL4A2, COL6A2, COL6A3, COX7A2L, CPA3, CPB2, CPM, CSTA, CTDSPL, CTF1, CTPS1, CTSE, CTSH, CX3CL1, CXCL2, CXCR1, CYB5A, CYCS, CYP26B1, CYP27A1, CYP2B6, CYTL1, DARS2, DDX1, DHCR24, DHFR, DLC1, DMBT1, DNM2, DNMT3B, DNMT3L, DPH5, DPYSL3, DSCC1, DTL, DUSP1, ECT2, EDN1, EDNRB, EEF1B2, EEF1E1, EGF, EGR1, EGR2, EHD2, EIF2S1, EIF3M, EIF4B, ELN, EMG1, EPAS1, EPHX1, ERBB3, ERCC6L, ETS2, EVL, EXO1, EXOC2, EXOSC7, F11R, F3, FAS, FBLN1, FBLN5, FBP1, FCN3, FEN1, FES, FGFR2, FKBP4, FKBP5, FOS, FOSB, FOXD3, FOXE1, FOXM1, FOXO1, GATA2, GATA6, GCFC2, GEMIN6, GFER, GGH, GGT1, GINS1, GLRX3, GOLM1, GPC3, GPRC5A, GPX3, GRB14, GRIA4, GRK5, GUF1, H1-0, H2AC14, H2AC25, H2AC8, H2BC11, HBEGF, HEATR1, HEY1, HLA-DMA, HLA-DQA1, HLA-DQA2, HLA-DQB1, HLA-DQB2, HLA-DRA, HLA-DRB5, HLA-E, HMMR, HNRNPCL1, HNRNPCL2, HPGD, HPR, HSD17B1, HSD17B6, HSPA4, HSPD1, HSPE1, HUS1, ICAM1, IER2, IL15, IL23A, IL33, IL4, IL4R, INSL4, IQGAP1, ISG20, ISL1, ISLR, ITGA3, ITGA4, ITGB3BP, ITIH4, JUNB, JUND, KCNK3, KIF11, KIF18A, KIF18B, KIF1C, KIF4A, KIT, KLF6, KPNA2, KRAS, KRT18, KRT8, LAMA2, LAMA3, LAMB3, LAMC2, LAMP3, LDB2, LDLR, LGALS3, LGALS9, LIAS, LMAN1, LMCD1, LMNB1, LMOD1, LOC102724197, LPAR4, LPCAT1, LRP10, LRPPRC, LSM5, LSR, LSS, LTF, LYZ, MACF1, MAD2L1, MAOA, MAOB, MAP1S, MCM6, MCTS1, MELK, MFAP4, MMP13, MRE11, MRPL12, MRPL13, MRPL35, MRPL42, MRPL44, MRPL58, MRPS12, MRPS16, MRPS18B, MRPS18C, MRPS7, MTHFD1, MTIF2, MTX1, MUC1, MVB12B, MYBL2, MYH10, MYH11, MYH9, MYL1, MYLIP, MYRF, NBL1, NCAPD2, NCAPD3, NCAPG, NDC1, NDEL1, NDUFA9, NDUFB3, NDUFS1, NDUFS6, NEDD4L, NEK2, NFKBIA, NIP7, NKX2-1, NLRP1, NMD3, NME1, NOC3L, NOD2, NOLC1, NOP2, NR0B2, NR2F1, NR3C2, NR4A1, NRAS, NTN1, NUDT21, NUP37, NUSAP1, OIP5, OLA1, OLR1, ORC6, P2RY14, PACSIN2, PAICS, PARPBP, PAX7, PCLAF, PCOLCE2, PDLIM3, PFKM, PHB1, PLAC8, PLEC, PLIN1, PLN, PMP22, PNPLA4, POLE2, POLR3K, POP4, PPIF, PPIH, PPL, PPP1R12B, PPP1R15A, PRAME, PRKDC, PRKN, PRSS8, PSMA4, PSMB7, PSMD14, PTGDS, PTGS2, PTK2B, PTPRB, PTTG1, PUS7, RAB25, RAB9A, RABGGTB, RACGAP1, RAD51AP1, RAD54L, RAMP3, RAN, RARS1, RASGRP1, RBMX, REC8, REXO4, RFC3, RGCC, RHOBTB2, RIOK2, RLN1, RNASEH1, RPA3, RPE, RPEL1, RPGRIP1L, RPL26L1, RPL39L, RPP40, RRM2, RSL24D1, S100A10, S100A6, SARS2, SCGB1A1, SCNN1B, SDC1, SDC4, SERPINA1, SERPINE1, SERPING1, SETBP1, SFTPA1, SFTPA2, SFTPB, SFTPC, SFTPD, SGK1, SH3BP5, SHCBP1, SHMT2, SKIC3, SLC25A13, SLCO2A1, SLPI, SMC2, SMN1, SMN2, SNRNP25, SNRPD1, SNRPF, SNRPG, SOD3, SPARCL1, SPDL1, SPINT1, SPINT2, SPON2, SPRR3, SPTBN1, SRP19, STOM, STOML2, SUPT3H, SYN3, SYNE1, SYNE2, SYNE3, SYNPO, TACC1, TAF1B, TAF9, TAF9B, TAGLN, TBX2, TDG, TFB2M, TGFBR3, TGM2, THSD1, TIGAR, TIMP2, TIMP3, TJP2, TK1, TMBIM1, TMEM177, TMT1A, TNFAIP3, TNFSF10, TNS1, TPM4, TPSAB1, TPSB2, TRADD, TRIP13, TSFM, TSLIG3A, TSPAN7, TUBB2B, TUFM, TYMS, UBD, UBFD1, UQCRB, UQCRFS1, USP39, VAMP2, VAMP8, VEGFA, VEGFD, VWF, WARS1, WDR12, XPOT, YARS2, ZBTB16, ZFP36, ZWINT, ZYX

Column: 41065_2020_142_MOESM5_ESM.xlsx-Sheet1-Supplementary_Table_S5_Characteristics_of_all_nodes_in_the_PPI_network_of_the_NPDEGs
Caption: STRING analysis. There were 49 nodes and 91 interactions among the 74 NPDEGs (Fig. **5**)  Additional file 5 Supplementary Table S5. Characteristics of all nodes in the PPI network of the NPDEGs
Genes (49): A2M, ACP5, AIF1, ARHGDIB, C1QA, C1QB, CD14, CD163, CD300A, CD53, CD74, CD86, CYBB, EFNA1, ELMO1, FCER1G, FCGR2A, FOLR2, GCLM, GIMAP4, GIMAP6, GMFG, HBA1, HBB, HCLS1, HLA-DMB, HLA-DPA1, HLA-DQA1, HLA-DRA, IFI30, LAPTM5, LCP1, LEF1, LY86, MEF2C, MS4A6A, NQO1, RGS1, RNASE6, SEMA4D, SERPINE1, SLA, SLCO2B1, SPARCL1, SPP1, TCF4, TXNRD1, TYROBP, VAMP8
